Gene lists read by software from the paper's tables and supplementary files (Rummagene). Names were converted to human gene symbols, whatever the organism studied; row order is not kept.

Genes (50): ZFP36, TSC22D3, HSPA5, DUSP1, HLA-DQA1, FXYD5, RGCC, EIF1, GIMAP4, HLA-DRB5, HLA-B, TENT5C, TXNIP, SRGN, MT-ND4L, YPEL5, LMNA, NR4A2, GIMAP7, RGS1, FTH1, DNAJB1, DDIT4, IRF1, DUSP2, CREM, H3-3B, JUNB, TNFAIP3, STK17B, PIK3R1, SARAF, MYADM, LAIR2, CD69, NFKBIA, LDHA, ZNF331, ANXA1, IER2, PPP1R15A, TUBA1A, MT-ND3, JUN, PLEK, SELENOK, FOS, CXCR4, CTSW, TUBA4A
Column: ADVS-9-2204849-s002.xlsx-CPC_shared_DEGs-Unnamed_0
Caption: 451 aging‐related genes of 37 gene sets were collected from Aging Atlas (https://ngdc.cncb.ac.cn/aging/index) (Table **S2**)  Supplemental Table 2  Click here for additional data file

Genes (48): GIMAP4, CTSW, PIK3R1, LDHA, HSPA5, DNAJB1, SELENOK, PPP1R15A, NFKBIA, HLA-DQA1, MYADM, TNFAIP3, FTH1, FOS, GIMAP7, HLA-DRB5, DDIT4, IER2, CXCR4, ZFP36, RGCC, TSC22D3, JUN, NR4A2, CREM, TXNIP, LAIR2, YPEL5, EIF1, ZNF331, JUNB, RGS1, SARAF, DUSP2, PLEK, STK17B, CD69, MT-ND4L, TUBA1A, FXYD5, IRF1, H3-3B, TENT5C, LMNA, MT-ND3, HLA-B, DUSP1, SRGN
Column: ADVS-9-2204849-s002.xlsx-Sheet1-ANXA1
Caption: 451 aging‐related genes of 37 gene sets were collected from Aging Atlas (https://ngdc.cncb.ac.cn/aging/index) (Table **S2**)  Supplemental Table 2  Click here for additional data file

Genes (33): NR4A2, CD69, CTSW, DDIT4, TSC22D3, HSPA5, PIK3R1, PPP1R15A, DUSP1, YPEL5, HLA-DQA1, NFKBIA, SRGN, TUBA1A, RGS1, TENT5C, DNAJB1, MT-ND3, FOS, H3-3B, EIF1, ZNF331, SELENOK, FTH1, IRF1, JUNB, DUSP2, MYADM, TNFAIP3, HLA-B, GIMAP4, CXCR4, TUBA4A
Column: ADVS-9-2204849-s002.xlsx-Sheet1-CD69
Caption: 451 aging‐related genes of 37 gene sets were collected from Aging Atlas (https://ngdc.cncb.ac.cn/aging/index) (Table **S2**)  Supplemental Table 2  Click here for additional data file

Genes (21): FTH1, CXCR4, HLA-DRB5, CCL5, NFKBIA, MT-CO1, CTSW, IL7R, ZFP36, LEPROTL1, MT-ND4L, MT-CYB, MT-CO3, HLA-DRA, JUNB, MT-ND5, GIMAP7, PABPC1, HLA-DQA1, SARAF, NKG7
Column: ADVS-9-2204849-s002.xlsx-NPC_shared_DEGs-Unnamed_0
Caption: 451 aging‐related genes of 37 gene sets were collected from Aging Atlas (https://ngdc.cncb.ac.cn/aging/index) (Table **S2**)  Supplemental Table 2  Click here for additional data file

Paper: PMC9799020
